Paper: PMC12060322
Source: Rummagene, which extracts columns of genes from supplementary tables. Genes are given as human symbols even where the study used another organism, and not in the table's order.

Column: 12876_2025_Article_3918.nxml-Table_2-Genes
Genes (31): AEBP1, ASPN, C3, CCDC80, CCL18, COL10A1, COL11A1, COL5A2, COMP, CTHRC1, FAP, FBN1, FNDC1, FRMD6, GREM1, HTRA1, ISLR, LOXL1, NXN, PLN, PLPP4, RAB31, RSPO3, SFRP2, SFRP4, SPOCK1, SULF1, TAGLN, THBS2, TNFAIP6, VCAN

Column: 12876_2025_Article_3918.nxml-Table_2-Unnamed_1
Genes (32): APOE, BCAT1, BCL2A1, BEX4, C11orf96, CDH11, COL1A1, CPA3, DCN, DPT, EFEMP1, EMP3, FCER1G, FIBIN, FN1, GEM, GLIS2, GPC6, GSDME, HMCN1, INHBA, KCTD12, LOX, MAFB, PDGFRB, RARRES2, RBMS1, SPP1, TNC, TYROBP, UBE2E2, VCAM1

Column: 12876_2025_Article_3918.nxml-Table_2-Unnamed_2
Genes (31): C1R, CCN1, CFH, CLMP, COL15A1, COL3A1, COL6A2, DDR2, EFEMP2, EPYC, F13A1, FCGR3A, FLNA, GPNMB, GPX3, GUCY1A1, MEIS1, MGP, MRC1, OGN, PDGFC, PRRX1, SGCE, SLIT2, SNAI2, TGFB1I1, TIMP2, TIMP3, TMEM47, TWIST1, ZFPM2

Column: 12876_2025_Article_3918.nxml-Table_2-Unnamed_3
Genes (31): ADAM12, ADAMTS2, C1QA, C1QB, C3orf80, CCN4, CD14, CD163, CFL2, CSF2RB, CXCL13, CXCR4, EGR2, FCGR2B, HCAR3, HS3ST3A1, HSD17B6, JCAD, MS4A4A, NR3C1, OLFML1, PDGFRL, PLAU, PLEKHO1, PPP1R18, RAI14, S100A4, SPHK1, TNFSF13B, TREM1, VIM

Column: 12876_2025_Article_3918.nxml-Table_2-Unnamed_4
Genes (30): BGN, C1S, CCDC80, CCL2, COL1A2, COL5A1, COL6A3, COLEC12, CTSK, CTSL, EMILIN1, FERMT2, GAS1, GLT8D2, LUM, MAB21L2, MFAP2, MFAP5, MRGPRF, MXRA5, NEXN, OLFML2B, PCOLCE, RAB34, SERPINF1, SERPING1, SPARC, SPARCL1, SRPX, TUBB6

Column: 12876_2025_Article_3918.nxml-Table_2-Unnamed_5
Genes (32): ALOX5AP, ARL4C, C1orf162, C5AR1, CAVIN1, COL12A1, COL8A1, CRISPLD1, CYP1B1, DACT1, DPYSL3, FBLN2, FCGR3B, GJA1, IGFBP6, IQCJ-SCHIP1, ITGAM, LAPTM5, MMP9, MSRB3, NAP1L3, NCF2, NID2, NUAK1, PNMA1, PXDN, SHISA2, SLC2A14, SLC2A3, TCEAL7, TUBA1A, VSIG4

Column: 12876_2025_Article_3918.nxml-Table_2-Unnamed_6
Genes (31): AKAP12, ANGPTL2, ARMCX1, CAVIN3, CCL21, CCN2, COX7A1, CXCL12, CYBRD1, GFPT2, GPX8, GUCY1B1, ITGA5, LGALS1, LY96, MEIS2, MNDA, MXRA8, NDN, NIBAN1, PKD2, PLXDC2, POSTN, RGS2, SDC2, SYNC, THY1, TMEM45A, TNFSF4, TSPYL5, ZNF521

Column: 12876_2025_Article_3918.nxml-Table_2-Unnamed_7
Genes (31): ADA2, ADGRL4, APOC1, C1QC, C3AR1, CCL3, CCL8, CSF1R, CXCL8, ENTPD1, EVI2A, EVI2B, GLIPR1, GLIPR2, HCK, HCLS1, HLA-DPA1, HLA-DQA1, HLA-DRA, HSD11B1, IL6, MITF, MS4A7, PBX3, PTGS2, ROBO1, SLFN11, TIMP1, TMEM119, VGLL3, ZNF532
